Paper: PMC7275566
Gene lists read by software from the paper's tables and supplementary files (Rummagene). Names were converted to human gene symbols, whatever the organism studied; row order is not kept.

Column: 12967_2020_2390_MOESM6_ESM.xlsx-Sheet1-Unnamed_3; 12967_2020_2390_MOESM6_ESM.xlsx-Sheet1-Unnamed_12
Caption: three strategies. IKBKAP was located at the chromosome 9 locus, and its lead SNP rs1081**6**  Additional file 6: Table S5. eQTL linking GWAS risk SNPs of severe oral mucositis to mapped genes
Genes (31): ABITRAM, ADGRD1, ADGRG6, BATF3, CHPT1, CTNNAL1, DDX51, DHTKD1, DPH6, ELAPOR2, ELP1, FLVCR1, GALNT9, HES2, LRIG2, MMP17, NOC4L, NSL1, NUDT5, OSGIN2, PIK3C3, RAB6B, RAPGEF5, SEC61A2, SRPRB, SYCP3, TATDN3, TMEM245, VTA1, WBP4, ZNF444

Column: 12967_2020_2390_MOESM7_ESM.xlsx-Sheet1-Unnamed_8
Caption: three strategies. IKBKAP was located at the chromosome 9 locus, and its lead SNP rs10816**7**  Additional file 7: Table S6. Chromatin interaction regions linking GWAS risk loci of severe oral mucositis to mapped genes
Genes (229): ABCB1, ABCB4, ACTR6, ACTRT2, ADAM19, ADAM22, ADAMTS9, ADGRG6, AIG1, AJAP1, AKAP11, AMPH, ANGEL2, ANKEF1, ANO4, ARHGAP24, ARL1, ATF3, ATG5, BATF3, BLTP3B, BMP2, BTBD3, C1orf174, C5orf24, C8orf88, CALB1, CARD11, CATSPER3, CBR3, CCDC68, CCNY, CDCA7L, CDIN1, CELF2, CEP15, CFAP20DC, CHAF1B, CHGB, CHPT1, CHRNA7, CITED2, CLDN14, CLIC6, COBLL1, COG6, COXFA4, CREM, CRLS1, CROT, CRYBG1, CSDE1, CTNNAL1, CUL2, CYFIP2, DCTD, DGKH, DMTF1, DNAH11, DPH6, DRAM1, DYRK1A, EDDM13, ELAPOR2, EPB41L4B, EPHA7, ERI1, EYA1, FAM107A, FAN1, FERMT1, FHIT, FIGN, FNDC9, FOXG1, FOXO1, FRMD3, FRRS1L, FUCA2, FZD8, GALNT3, GARIN4, GATA3, GJD2, GJD4, GNA12, GNAQ, GNPTAB, GRB14, GRM3, HAO1, HAVCR1, HYCC1, ICA1, IDNK, IGF1, INHBA, ITGB8, JAG1, KBTBD6, KBTBD7, KCNJ15, KCNJ6, KHDRBS3, KIF4B, KLF13, KLF4, KLHL7, LAIR2, LAMP5, LHX2, LRRN4, MACC1, MAGI3, MAP3K7, MEIS2, MFHAS1, MICU2, MMP16, MRPL22, MRPS31, MTMR9, MTRF1, MYBPC1, NAA16, NEK2, NENF, NLRP5, NOVA1, NPHP3, NPVF, NRAS, NSMCE3, NXPH1, OSGIN2, OTUD7A, PAK5, PCBD2, PHF14, PHTF1, PLCB1, PLCB4, PMCH, POPDC3, PRDM1, PREP, PSAT1, PSMD6, PTPN14, PTPN3, RAD23B, RAPGEF5, RASEF, RIPK2, RPS6KC1, RSBN1, RUNDC3B, RYK, SCN3A, SCN9A, SDK1, SEC61A2, SEMA3D, SFMBT2, SGCD, SIKE1, SIM2, SLC10A6, SLC14A2, SLC25A15, SLC25A26, SLC26A7, SLC5A8, SLITRK6, SMIM17, SMIM21, SNAP25, SP4, SP8, SPATA31D1, SPIC, SPMIP4, SPRED1, SPTLC3, SRPRB, STAB2, STEAP4, STXBP6, SYCP3, SYT4, SYT5, TAF3, TCF4, TENM3, TEX47, TIMD4, TJP1, TLE1, TLE4, TMCO5A, TMEM196, TMEM243, TMEM245, TMX4, TNKS, TRA2A, TRAF5, TRPA1, TXLNB, USP29, USP6NL, VASH2, VPS26C, VWA8, VWDE, WASHC3, XKR6, ZFAT, ZNF264, ZNF407, ZNF460, ZNF462, ZNF471, ZNF543, ZNF550, ZNF765, ZNF787, ZNF835, ZSCAN5A

Column: 12967_2020_2390_MOESM5_ESM.xlsx-Supplementary_Table_4-Unnamed_1; 12967_2020_2390_MOESM5_ESM.xlsx-Supplementary_Table_4-Unnamed_2
Caption: mapping in FUMA, we further mapped the significant association variants to genes and identified **5**  Additional file 5: Table S4. All genes mapped in SNP-based (FUMA) for severe oral mucositis
Genes (62): ABITRAM, ACTL7A, ACTL7B, ADGRD1, ANGEL2, BATF3, CALB1, CHPT1, CLDN14, CREM, CTNNAL1, CUL2, DECR1, DHTKD1, DPH6, ELAPOR2, ELF1, ELP1, EYA1, FHIT, FLVCR1, FRMD3, FRRS1L, FZD8, GALNT9, GALP, GJD4, GNAQ, GNPTAB, GRM3, IDNK, KLF4, LRIG2, MAPK10, MYBPC1, NBN, NEK2, NENF, NSL1, NUDT5, OTUD7A, PLCB1, PSAT1, PTPN14, PTPN3, RAD23B, RASEF, RPS6KC1, SDK1, SLCO2A1, SPATA45, STEAP1B, SYCP3, TATDN3, TENM3, TLE1, TLE4, TMEM245, TNKS, UPF2, VASH2, WBP4
